Gene lists read by software from the paper's tables and supplementary files (Rummagene). Names were converted to human gene symbols, whatever the organism studied; row order is not kept.

Genes (154): ANXA2, DKK1, NET1, RPS16, GPATCH2, GRB2, COPA, HSPE1, POR, CHPF, ZNF830, HSP90AB1, KRT8, PFN1, SUMF2, PRDX6, TPI1, SLC20A2, RPL13A, RPS3, TUBA1C, CYB5B, PPP1R15B, MASTL, DNAJA1, TCEAL9, RPL13, CD151, MYC, LSR, RPSA, CYCS, TMED10, ZC2HC1A, MFAP3, PUM1, STRIP1, MBNL2, CCDC12, PAPOLA, HMGB3, EEF1A1, ARHGEF19, H4C14, NME1-NME2, NR4A1, UNC50, GDF15, NFE2L1, MT-ND5, TUBA1B, PLEC, UBE2H, WAPL, AKAP12, GORASP2, IFNGR2, MT-CO1, MAN1A2, ATP1B3, NPTN, MIF, EFR3A, WDR74, UPF1, CBX3, RPL7A, S100A6, POLR2B, RPS23, CSNK1A1, HERC2, SLF2, RAB18, RGMA, NME2, CAPN2, ZNF696, TNPO2, ARL6IP1, PRRC2A, JAG2, NAF1, TNFRSF1A, GNL3, UBA1, HSPA5, CEP97, KNSTRN, TES, CIAO2A, NUP205, MTMR10, H3-3B, MT-ND2, EIF4A3, HSP90B1, H1-0, EMC2, RO60, FASN, CAD, RRM2, RPL18, CCNB1, GCLC, PKM, COQ10B, NDUFAF4, PNRC1, AREG, EXOSC9, OGA, EEF2, SLC20A1, H3-5, SRSF4, TBC1D15, EEF1G, XRCC6, FSCN1, CD58, GAPDH, PRMT1, NME1, FTH1, PLK1, SRSF2, CLDN4, DNAJB1, RBPJ, BRD1, RNF139, SKI, WASL, ELK1, TOMM20, BUB3, KPNA2, TUFM, KPNB1, NOL11, CDKN1A, HSP90AA1, CALM2, PPTC7, PTBP1, GSK3B, TRAPPC4, SLC2A1, WDR82, TOMM6, TRIP4, FAT1
Column: 41467_2022_29309_MOESM10_ESM.xlsx-PUM1_PARCLIP-Unnamed_1
Caption: RNA–NORAD (Supplementary Fig. 10d and Supplementary Data 6), a known target of PUM1 containing 1**7**  Supplementary Data 7

Genes (48): KRT8, RPS16, AKAP12, PRMT1, EMC2, MIF, PTBP1, SLC20A2, NOL11, GAPDH, NME1-NME2, EEF1A1, PLK1, SLC2A1, CD151, RPL18, RPS3, PUM1, MTMR10, UBE2H, PLEC, PKM, NME1, TES, WDR74, EXOSC9, RO60, ZNF830, NAF1, CBX3, RPL13, CAD, NPTN, GSK3B, H1-0, TUFM, DKK1, TUBA1C, CCNB1, SUMF2, CDKN1A, SLC20A1, MBNL2, POR, NDUFAF4, GNL3, CEP97, CYB5B
Column: 41467_2022_29309_MOESM10_ESM.xlsx-PUM1_PARCLIP-PUM1_KO_protein-Unnamed_1
Caption: RNA–NORAD (Supplementary Fig. 10d and Supplementary Data 6), a known target of PUM1 containing 1**7**  Supplementary Data 7

Genes (1097): IRF9, NGFR, RPL5, TTC7A, MYH14, ERFE, SH3BGRL2, MICAL1, CACNA1H, ATP11C, TBXA2R, TMEM200A, C2CD4C, UTP18, SLC29A4, ASNS, ELP2, MNMIP1, NEO1, CCNB1IP1, FZR1, THOC2, INAFM1, INTS10, IQGAP1, TMEM270, FARSB, LAMC3, MAP3K5, CAMK2N2, EPN1, AHI1, CERCAM, PSD, NLGN2, USP53, MAP3K14, NUMBL, CTNNB1, ADGRF1, ADRA2B, CDH1, COPG2, ANKRD22, MTARC1, PELI3, GALNT18, NRP1, GAREM2, THAP7, APBB1, HOXA3, GATA2, HSPG2, RNF144B, NF2, THBS1, GJA3, JOSD2, HCFC1, EHF, ZYX, MIIP, UBL3, MBD6, LOXL4, ASCC3, LAMB3, IL32, WDR81, TMEM205, PPP1R14C, DENND2B, NINJ1, ADAMTS15, ZNF516, KSR2, EFNA5, FNDC4, RBFOX2, TGM2, ZFP41, PPA1, CD47, REXO1, SLC25A27, AMMECR1, CHMP2B, KICS2, SLC38A9, SAMD12, AP3S1, CST6, SLC49A3, EIF2AK4, PLA2G4A, KIF3C, H2AX, ARL15, MAP7D1, MBNL3, CRIM1, ZNF219, AMN1, PCGF2, SLC36A1, SMIM10L2B, STARD8, TFPI, RBM24, SCYL3, BTN3A1, LMX1B, AKT1S1, HOMER3, STEAP1, RASD2, SETD1A, CLDN7, IGSF9B, CPNE2, HOXB4, NPTXR, DISP2, CUEDC1, HSP90AB1, COL9A3, KLK7, PHYH, ZNF704, SAMD4A, CSNK2A3, DYSF, GPSM1, RBPMS2, AQP3, EVA1B, GRIN2D, UBASH3B, BCL9L, MAPK8IP2, ZNF365, CCT8, ANGPTL4, MACC1, LRFN3, FMNL2, ERC1, FZD3, DPYSL4, SPARC, WDR31, C15orf61, FLYWCH1, HAS3, ESRP1, ARHGAP45, H3-3A, FBLN1, SACK1B, SLFN5, PIGN, ANK3, SLC27A2, SAT1, SDHAF4, FBXO2, PPARG, PDE4A, PLXNA1, IRS2, U2AF1L4, FOXA3, SH3YL1, MTSS2, MED26, RDH10, TNK2, B3GNT5, TMEM125, MLPH, PLK2, SLC6A9, MTUS1, FHL3, PDIK1L, AOC2, UNC13D, EREG, PIP4K2B, PACRGL, CNTNAP3, CDCA3, PPA2, ZNF358, PLCD3, INS-IGF2, SLC16A13, IL17RB, SIAH1, MYL9, WNK2, ARL4C, PLXNB1, MEA1, SLC25A44, SYNE3, ARHGEF17, VWA5B2, CASP4, FLNA, EML4, GCH1, ENKD1, TSC22D1, CR2, CHST2, RAP2B, FN1, MSLN, FOXO1, PML, DUSP9, MAP3K1, TEDC1, CCNI2, MRPL13, ATP6V1G1, BICRA, CIC, POLR1F, RPS4Y1, MIER2, RTN4RL1, VGF, NOXO1, SEMA3B, ZNF397, CCDC102A, SPRED3, ARHGEF25, ZBED2, LYPD3, ADGRA2, UPP1, WDR89, PROM2, DMTN, SCAMP5, ARHGAP33, BORCS8, SYDE1, CLIP2, CAV1, APLP1, E2F5, MAP3K12, TINCR, LYL1, LIMD2, AREG, TNS2, NRGN, TUBB4A, FSCN2, KREMEN2, GBX1, PLEKHA6, CAMTA2, TBX1, PROM1, ADCY9, HLA-A, FBLIM1, MPZL2, SLC25A29, ZNF488, VSIG10, MOB3A, S100A4, WDR90, SLC39A13, MIGA2, ACD, CYS1, TMEM38A, ALS2CL, RNPC3, FRAS1, TMEM151A, MREG, CGB7, PUS3, ITGB4, ULK1, ADGRV1, UBTD1, C21orf91, SORD, AP5Z1, ZBTB8B, MAPK8IP1, EVPL, PDZD7, GSR, MAP1S, FH, RBM28, ALDH3B1, PIK3R3, SELL, SQLE, SOCS3, YBX3, FYN, TNFRSF6B, HMGCR, C1QL1, NOAZFP, PNPLA6, EMP1, HES2, SHROOM1, NADK2, CPM, PPDPF, MTERF3, FAM107B, ISY1-RAB43, PLEKHO2, MS4A15, ANXA1, CD99L2, CROCC, EEF1E1, ZNF213, PDLIM7, TNS1, CASZ1, ZNF296, TBC1D2, NKAIN1, HDAC10, C1QTNF1, CCN2, APOOL, MRC2, COL4A3, TAOK2, MTX2, TCAF1, MARVELD3, SBF1, FOXK1, DMWD, VSIR, NT5E, TCN2, PHLDB3, IFITM2, ATP6V0C, CACNA1G, FRMD5, BHLHE40, FOXC1, ALPP, SHARPIN, MINK1, ICAM1, PXDN, TCF7L1, CELSR2, SCG2, KLK8, CDKN2D, MYO7A, PLXND1, CRAT, TMEM65, ATOX1, TMEM139, TELO2, PDLIM5, CHPF2, PC, REEP2, NUDCD2, GCC2, LMO4, SYTL2, DUT, LAMC2, SACK1H, S100A14, SCAF1, SLC2A3, PKD1, HOXA4, PHACTR2, FAM131B, FABP5, ALDH3A2, FXYD6, VTI1A, SAMD5, GPC1, CALM3, INF2, ANKRD29, PPP2R5B, RNF208, MAP3K6, DES, HBE1, ARHGEF9, DLK2, RPL34, ADAMTS2, HNRNPR, ZDHHC6, IL13RA1, HOXB8, RNPEPL1, DHRS1, MAFA, LSM5, HR, MVP, DNAH3, ZBTB42, ACAA2, L3MBTL3, SAMD1, FOXP4, MICALL2, MAOB, SMAD7, POLG2, SH3PXD2A, ACTR10, EMP3, TOP1, MXI1, BTBD19, CFAP68, SUSD2, ATN1, SEC11C, LOXL2, MINDY2, CHST14, LINGO1, ZNF446, ARID5B, RAP1GAP2, IRF2BP1, C2orf78, BAHD1, SIPA1, HMGN3, LPXN, TAGLN, TGFB1I1, CYB5R3, DMAP1, FCHO1, TMEM59L, SLC1A3, ARHGAP42, SERPINA1, RTN4RL2, PCDH7, VASH1, HIVEP3, PRRT2, FOXD2, RNF141, PDE2A, SCNN1A, ATP8B3, TNFRSF21, CBARP, KRT7, GTF2E2, GSTM4, RGS16, AP1M2, SLC38A2, PRAF2, RBPMS, MEF2C, THOC7, RAB4B, DOCK1, TIMM17B, OLFML2A, TGFB1, ZMAT5, HSPD1, ZNF280C, SESN1, SLC16A6, GIPC1, HYI, POU2F1, ACE, OR51B6, ALDH2, CNTNAP1, GALNT5, LAPTM4B, ZCCHC8, CDK2AP2, ABCD1, LDHB, JAG1, IL17RD, SLIRP, FHOD1, CHCHD4, MRPL30, AMOTL2, VPS18, FUT8, DRAXIN, ST3GAL2, DRAM2, MAP2, DOK4, TBKBP1, NKX3-2, CDR2L, SLC20A2, VEGFB, MCOLN2, GPN3, SATB1, CPS1, SLC30A1, TESK1, ARAP3, MLLT3, PWWP3B, FOLR1, GLRX2, ADGRB2, POPDC1, LYST, MAST3, GLIS3, RTN4R, ATP8B1, CCNJL, PNPT1, ZNF385A, CPEB4, PKIB, GAREM1, GAB3, SH3BGRL3, ZNF469, SSH1, IL17RA, MAPKBP1, SKIDA1, HEG1, SP5, IRS1, ARL4D, MPRIP, RADIL, GALNT14, HS3ST1, COX6B2, FSTL3, NAV3, MRPS30, WTIP, STON2, RAB3IL1, NEBL, ILDR2, CYP2R1, ZNF865, GDPD1, WDR25, POLR1B, C1orf210, TENT5C, SLC25A20, MGST1, SH3TC2, CORO1A, B4GALNT1, ZCCHC12, ARHGEF2, GADD45A, ABTB3, COL6A2, NHSL3, TMT1B, RTN2, CLDND1, CSK, SERPINB5, COL7A1, LZTS1, CAVIN1, PSD3, SLC43A2, WNT11, TSTD1, ACOX2, NOTCH1, NFKBID, TMEM107, SEMA3C, CELSR1, ATP2A3, C8orf76, GRHL2, SIPA1L2, A4GALT, COL13A1, STOM, PXDC1, WNK1, KLF16, MYADM, PCNX3, COL6A1, ENPP5, STEAP2, PITPNM2, MGAT4A, NOTUM, FAM110C, ARRB1, CASKIN2, PACS1, NOTCH3, NTN1, HMCN1, MIS12, SEPTIN3, C8orf58, NGLY1, HSPE1, PNMA2, TRIM47, HARS2, PYM1, NUAK2, RIBC2, DCLK1, MAP7, KANSL2, EHBP1L1, RIPOR1, SNX21, TTC12, NCKAP5L, NR4A1, EIF4E3, EHD1, HAPLN3, SIX5, RAMP1, TGFA, RAB25, PAM, S100A2, GPR153, TBC1D8B, EPCAM, GSDME, VIM, ACSL5, TMEM175, CHORDC1, FNDC11, MCCC2, CLDN4, MICALL1, SCD, C1orf159, PSMA2, ADAT3, AMIGO3, DSCC1, MAL2, SF3A2, PATJ, LTBP3, TIMP2, KDM5B, MGAT5B, IFITM1, EVI5L, SLC37A4, MIA3, CHD5, SRRM3, TMEM121, MATN2, CCDC88A, WNT6, BMP7, TSPAN4, P4HA1, EXO5, VWDE, LGI3, CDK5RAP3, RAB3B, ANXA6, BAX, MFSD6, KIFC2, GART, HOXA10, DDX24, SHC1, TBC1D10B, PLSCR1, GALNT3, CDCA7L, RELL2, CLP1, C19orf33, STING1, TNNC1, EGR3, WWC3, BMP1, EFNA2, SLC37A2, PKMYT1, NRIP1, CRLF1, SHF, COL4A5, PGM2, SCARA3, CD68, DCAF13, LRATD2, TMEM106A, SEMA7A, FASTKD2, ADAT2, MDH1, EBPL, DLX1, ITGA2, SPACA9, TLE2, SLC45A1, MFSD2B, MELTF, SLC9A7, EEF1A2, CLIC3, ZNF3, CFAP97D1, ARHGEF40, EFNB2, SYT3, LSM14A, RUNX1, LEMD1, POGLUT3, COX18, DLG4, NCOR2, FGFRL1, TMC5, RPAIN, CITED1, IMMP2L, MPZL3, TOR4A, ARC, LIPG, TESC, LAMB1, MCAM, ECM1, PLXNA3, SLC9A1, INSYN1, DACT1, LAMA5, PSTPIP2, GLI2, HK2, PDHB, OR51B4, PEAK1, FIG4, CTSD, SHFL, MYH15, MYC, MADD, MIX23, ALG8, RHBDF1, SSH3, POLR3G, KLHDC8B, IGFLR1, GADD45B, FHIT, AP3B1, DMPK, SERPINB8, CHST1, MYLK, CYP2S1, ABCC2, TATDN3, SPATA33, PTGS1, SPHK2, GPRC5C, PROSER3, DNM2, TRIB1, OBSCN, ATP5F1A, RNFT2, NPEPL1, SMPD1, HSPH1, OSGIN1, TUBA1A, CALCOCO2, PLEKHF1, CCDC97, RHOC, SECTM1, GPER1, PSMC6, GPR137, ABCA3, SEPTIN4, NR2F1, DGKZ, PRSS12, SCUBE1, PAX2, ACBD7, SLCO5A1, FAM117B, TMEM250, ZNF512B, PALM, NOVA2, PDGFB, SDC1, INPP5E, GDAP1, ACOXL, JDP2, AKR1E2, DSC2, SARS2, RAB19, FAM171A2, BCL3, TADA1, ZC3H4, TIMP3, BAD, MEIS3, RAB15, C17orf75, FLNC, RGP1, RBP1, F3, CEP170B, ZNF703, TUBA4A, SLC35F2, SYK, ALG6, ADM2, H2BC13, KYAT3, STAMBPL1, HOXB9, STK39, DRD1, L1CAM, PRR12, PLEKHO1, KRTCAP3, CHRD, SLC18B1, SNAPC4, MAP3K11, FAM13A, FAM162A, GCHFR, ARL4A, HIVEP1, ZNF628, PRSS33, MRTFA, CCDC61, TBC1D19, BICDL2, SCN1B, KLHL30, SEMA3A, CENPM, ROGDI, TLL2, SPIDR, SIPA1L3, RPL17, RET, FBXL19, MIPEP, PAK4, CRIP2, TBC1D17, MRAP2, CSTA, TAFA3, KCND3, NDUFAF4, CDH15, FRRS1, PTMS, SEMA6B, RGS2, PALM3, PRF1, GMIP, ADAMTSL5, AXIN2, RPL31, EML1, MTCL2, NDUFS5, RNF225, NXPH4, MYO15B, CSPG4, ZNF579, WDR62, GAS2L1, CACNB3, TNRC18, SNRPE, MIOX, KIF21B, LIMS2, FMNL3, SHISA8, LPAR5, RHPN1, CFAP251, RCHY1, DHX15, LTA4H, DUSP10, CDS1, H2AC14, ZNF227, ELOVL6, BCL7C, PCDHAC2, AKR1A1, SOX18, GGCT, OSBPL10, VASP, EXPH5, KLF4, PRX, MARCHF5, VTI1B, TINAGL1, PTPRM, FBN3, FBLN5, NR1H2, LIPH, MC1R, SLC31A1, GAB2, EEIG1, TNFRSF10A, CHD9, QTMAN, CRTC1, SIK2, EHD2, MPLKIP, C18orf21, LBX2, SELENOP, CHMP4A, WDR35, S100A3, BRF1, HSPBAP1, ST3GAL1, CNTNAP3B, RPS6KA3, PGF, COCH, ZFAT, ZNF414, DHX32, CAVIN3, PTGR3, ORC5, PLEC, ALDH4A1, TNS3, SSBP4, EPN3, PDLIM2, PSMD14, CUTC, ATP2C2, LZTS2, YBX1, TMEM184B, AGPAT4, JCAD, HTR7, GRIN2B, B4GALT6, CCND3, SYNGR3, ECH1, EGLN2, IFI6, KIF12, BPGM, TPD52L1, IGFBP6, TENT5B, RAB38, PLEKHG2, ANKRD34A, GEM, GNE, CNTROB, PPP4R3B, KIF26A, SMAD6, SH3TC1, DKK1, TSC2, NEK3, FASN, WNT3A, KLRC3, MOB3B, RBMS2, APOL2, ZBTB46, FAM43A, MSX2, ZCCHC24, KCNQ2, UCP2, ILDR1, HCFC1R1, SMYD2, AXL, TRAPPC2, ATG2B, SOX4, NXPE3, LONRF3, PSRC1, RASGRP1, ZNF608, SCAF11, DENND5B, MDGA1, CPTP, SYNM, ABRACL, LCK, BCAM, PLAU, SMIM20, MPP7
Column: 41467_2022_29309_MOESM5_ESM.xlsx-Sheet1-Supplementary_Data_2_mRNAs_differentially_expressed_in_Pum2-_-_HCT116_cells
Caption: mechanism underlying the PUM function in CRC, we analyzed the transcriptome of Pum1−/− and Pum**2**  Supplementary Data 2

Genes (312): TUBB2B, EPDR1, PPME1, NF2, STING1, CSPG4, HOXB9, ITGA3, CRIM1, RAB25, SDC1, PROM1, MRPS30, CDC42BPA, ZYX, PDCD4, HUWE1, SERPINE2, UBTD1, MTUS1, MYL9, UBE2C, PCYT2, SNTB1, CBR3, PYGB, ZFYVE21, RUNX1, FOXO1, GLI2, LGALS1, MARS2, APOBEC3C, LIMD2, TIMP2, SLC12A4, F3, ANO1, ACSL5, RAP1GAP2, LASP1, SEMA7A, SCARA3, PTTG1IP, STK39, SNTB2, ITGB4, L3MBTL3, BLVRB, TNFAIP2, CYB5R3, S100A14, VSNL1, PUM1, STK17A, GCAT, CRIP2, TNS4, SAMD4A, SEMA3B, PEAK1, TBC1D2, PYGL, ACAD10, RNF141, ABCC2, ACP2, ITGB5, ECE1, HOXB7, GPRC5A, RPS6KA3, SERPINH1, S100A10, RBM28, ANKZF1, BCAM, FHOD1, WDR3, WDR12, L1CAM, SH3BGRL3, FOXC1, KLF4, SOX13, ALDH18A1, MICA, FHIT, HK2, PRAF2, VWDE, CDK5RAP3, CYB5R1, AAK1, NAV3, BCL2L1, MYL6, TUFM, PDLIM1, EPS8L2, CA8, NAT10, CPNE2, AP3S1, PACSIN1, PLEKHO2, ACBD7, ABCD1, SH3BP4, AMN1, PLOD3, CYP24A1, TRAP1, LEPROT, RHOC, S100A11, TNS3, NEBL, CDKN1A, EXOC7, ANKRD13A, PALLD, DCBLD2, MICAL1, CRAT, HSPB8, IQGAP3, DIMT1, NIBAN1, IGFBP6, GPX8, ZWINT, FN3K, GPC1, TGFB1I1, CLU, MDN1, CD47, WDR62, JPH1, ORMDL2, DOCK5, COL13A1, NFIA, TOR4A, MAP3K5, TACSTD2, ENOSF1, ANXA5, UNC13D, AIFM2, UBASH3B, DAP, GSR, CMTM7, SBF1, LAMB1, DKK1, BZW2, PAM, ANK3, SERPINE1, ARHGEF40, PEA15, CTSD, GART, C8orf33, HEATR1, SLC18B1, CRABP2, JUNB, CTSZ, SACK1H, PFKM, CSRP1, EREG, PALM3, PASK, ANXA6, SHC1, CRLF1, CNN3, GNAI1, SLC7A11, IKBIP, TRIB1, NOTCH3, DDX24, HYI, POLR3G, KITLG, EHD2, LTA4H, ULBP2, MLPH, NANS, RBPMS, CCND1, VASP, TSEN2, CDC42EP2, PIK3AP1, DCUN1D3, TSC22D1, DUSP6, IPO11, GOSR2, ZNF185, DPYSL2, TAGLN2, RNF13, CYP2S1, FBXO2, CCND3, DHX33, NPEPL1, SORT1, PSD3, CD63, PRF1, CRIP1, SORBS3, AJUBA, MSX1, MID1, PAPSS2, SYNE3, TM4SF18, TTC7A, HSPG2, CDCA3, TUBB2A, ABCB6, PDLIM2, PDCD11, ACTN1, CAD, PARVA, CDA, TGM2, SLC2A1, KRT16, OSBPL3, NGFR, MICALL1, SLC38A2, ADAT2, LARS1, TOM1L2, NFATC2, CLIC3, SEC14L2, SORD, SHB, LMAN2L, KIFC3, KRT8, ESAM, PALM2AKAP2, DPM3, CLIC4, TNFRSF12A, TNS1, ARF4, CEMIP2, FHL2, EVA1B, NPTN, FZD6, THBS1, DAG1, ARL4C, CKS1B, ARL8A, FARSB, FAM110C, LAMP2, FOSL1, NAGK, ALDH1A3, GEMIN5, C19orf33, HOXB8, AXL, LMF2, CPOX, ITM2C, RAC2, NCEH1, MGST1, CUEDC1, MYADM, PDLIM7, IFIT1, FAM162A, SYNGR3, MPP7, RAB3B, STEAP1, MRC2, PCBP4, RBMS2, SUSD2, PDLIM5, ABHD14B, MAOB, PAICS, MRI1, POLR1G, PLXNA1, SLC2A3, PLEC
Column: 41467_2022_29309_MOESM12_ESM.xlsx-Figure_3e-Unnamed_1

Genes (163): PCGF2, VASP, GMIP, SAMD4A, CDCA3, FAM110C, S100A14, L1CAM, NAV3, CSPG4, ARRB1, ANXA6, RNF141, AP1M2, CLDN4, TBC1D2, TESC, ALDH4A1, RAB25, SLC1A3, ALDH2, CHMP2B, MAP2, PHACTR2, POLR3G, LAMB1, PRF1, CHORDC1, F3, SDC1, C2CD4C, NGFR, ARHGEF40, TNS3, PLEKHO2, BPGM, SERPINB5, ACAA2, PSRC1, CDK5RAP3, RPS6KA3, KRTCAP3, GART, NPEPL1, CUEDC1, STEAP1, SERPINA1, APBB1, ZDHHC6, ACBD7, ARHGEF17, LAMC2, GDPD1, FAM107B, LTA4H, HSPG2, NF2, SORD, STING1, MYADM, PDLIM5, SLC25A20, AKR1A1, RBPMS, RPL34, CLIP2, NUMBL, ABCC2, CRIP2, H2AX, S100A4, CLDN7, DENND5B, ANXA1, RBP1, TRIB1, SEMA7A, FRAS1, MAOB, SLC2A3, MLPH, ASNS, UPP1, CUTC, PC, HSPH1, TGM2, ZYX, CCND3, MTUS1, PGM2, SHC1, NEBL, CHST14, PALM3, CLIC3, ARL4C, ZNF516, CRIM1, TMEM205, STK39, CORO1A, MARVELD3, UBASH3B, NR2F1, HOXB9, NT5E, EVA1B, SEC11C, POGLUT3, FBXO2, KLF4, RBMS2, DKK1, CYP2S1, RUNX1, AMMECR1, EIF2AK4, GLI2, BCAM, HNRNPR, SCAF11, ZCCHC8, PDLIM2, LIMD2, PEAK1, TGFB1I1, SIK2, TMEM65, FHOD1, TRIM47, ANK3, PAM, CPNE2, SCD, EHD2, MYL9, MRC2, EML4, ITGA2, PROM1, AMN1, TNFRSF21, SLC20A2, C18orf21, PLEC, PTMS, SUSD2, GSR, CRAT, FLNC, WDR62, PALM, ACSL5, COL13A1, GNE, RAB3B, PPP1R14C, MICAL1, IRS1, PRAF2, SYNE3, SNX21
Column: 41467_2022_29309_MOESM12_ESM.xlsx-Figure_3f-Unnamed_1

Genes (444): ANK3, MGAT5B, MACC1, PXDN, ECM1, NOTUM, CHD5, FRRS1, GART, AQP3, FXYD6, PROM1, WNT6, EVA1B, TSC22D1, FAM13A, PDLIM5, ST3GAL2, TGFB1, LOXL4, LAPTM4B, SLC6A9, LONRF3, MAOB, CALM3, NPTXR, RBPMS, DMTN, TTC7A, PLK2, INSYN1, CSPG4, SLC36A1, ATG2B, DHX32, GLIS3, ABCD1, DENND2B, NEBL, RTN4R, SCN1B, ZNF358, UCP2, OLFML2A, MICALL1, SBF1, RGS2, MRPS30, EXO5, L1CAM, JDP2, LGI3, COX6B2, MYLK, RAB3B, KLHDC8B, MYH15, PTGS1, SMAD7, EREG, STING1, COL13A1, UBASH3B, ZNF512B, TGM2, GPER1, TMEM106A, MAP3K1, PEAK1, SAT1, GLRX2, CLIC3, PLEKHG2, GAB2, RPS6KA3, MEF2C, HYI, GAS2L1, ADGRV1, CCDC97, VSIR, MSX2, LTBP3, LIMS2, CDK2AP2, SLC38A2, POLR1B, S100A4, DYSF, HMCN1, HOXB9, RBMS2, TMEM151A, SYK, PLEC, CD47, DACT1, SPARC, TOR4A, B4GALNT1, TUBA1A, APLP1, CPTP, TMEM59L, C1orf210, E2F5, CYB5R3, WNT11, MPLKIP, POPDC1, CYP2S1, SLC39A13, PGF, TMC5, COL4A5, PXDC1, MELTF, ARHGEF40, MDGA1, NAV3, KICS2, RAB25, PLEKHA6, AMOTL2, CTNNB1, SMPD1, ITGB4, CLDND1, SLC25A44, HSP90AB1, ARL4D, CELSR1, MEA1, HS3ST1, ZNF365, ABCC2, CDK5RAP3, FBLIM1, ANXA6, PRSS33, RBM28, DCLK1, SSH1, SKIDA1, SH3BGRL3, SCUBE1, TMEM139, F3, SP5, STK39, TRIB1, FAM110C, ACSL5, TGFB1I1, SMAD6, HOXB4, KDM5B, CCND3, NPEPL1, PTPRM, SHF, TIMP3, SECTM1, FAM43A, RAP1GAP2, ZNF385A, SLC43A2, BMP7, FOLR1, PLXNA1, ATP8B3, ALS2CL, PDGFB, ADAMTS2, SLCO5A1, TNS1, CHPF2, SOCS3, TBC1D2, ZYX, BORCS8, CRIM1, ZCCHC24, EHD1, HTR7, FOXO1, CCN2, SEMA3C, HAS3, PAM, IL17RB, BCAM, RAB15, TCN2, ELP2, RHOC, HK2, ZNF703, SEMA3A, L3MBTL3, EMP3, SERPINA1, LCK, ADGRF1, WDR35, GCHFR, H2AX, SH3TC2, PDLIM7, ADGRA2, CST6, CRIP2, ACBD7, EEIG1, PDLIM2, MCAM, LYL1, ASNS, SUSD2, AXIN2, CR2, TINAGL1, SHC1, IL17RD, AREG, FBLN5, DDX24, CDCA3, CHST1, INTS10, PLXNA3, ADAT2, MTUS1, RNF144B, LIPG, MATN2, KLRC3, AHI1, CAVIN1, PRAF2, THBS1, EGLN2, FARSB, GATA2, DRD1, WDR62, AMN1, MAL2, CHRD, MAPK8IP2, AXL, SYDE1, FZD3, RAMP1, TNNC1, SLC37A2, HSPG2, TNS3, LAMB1, DRAXIN, LTA4H, FN1, FAM117B, ATOX1, SACK1H, OR51B6, FHIT, ZNF608, SCNN1A, SLC1A3, VASP, COCH, LIMD2, FMNL3, PKIB, ARC, MGAT4A, ALPP, SEMA7A, HR, EHD2, FHOD1, WTIP, SAMD12, WNT3A, ILDR2, YBX3, SYNGR3, UNC13D, HES2, BMP1, LMO4, MEIS3, CAVIN3, MYL9, CTSD, LZTS1, PRSS12, ADAMTSL5, SOX4, ERFE, CCDC102A, SELL, MBNL3, PNMA2, PRF1, IFI6, CENPM, COL6A1, RET, MYADM, HOMER3, GRIN2B, SH3BGRL2, HIVEP3, SLC2A3, BCL9L, RNF141, EHF, ZNF397, DLK2, TIMP2, SCARA3, CPNE2, SDC1, GPC1, A4GALT, MXI1, S100A2, NEO1, POLR3G, CCNJL, AMIGO3, SLC9A1, RGS16, H2AC14, CCNB1IP1, INS-IGF2, GAREM1, ZNF516, SPRED3, DNAH3, MAPK8IP1, SLC18B1, ADCY9, DKK1, HEG1, PCDH7, TENT5B, VIM, CACNA1G, COL6A2, AP3S1, MPP7, CDH15, S100A3, ZBED2, BICDL2, MRC2, GLI2, RBM24, TBC1D19, TMEM270, LYPD3, VGF, PROM2, ICAM1, MICAL1, OSGIN1, SEMA3B, HOXA3, RPS4Y1, PIK3R3, PALM3, CDKN2D, KIF12, FBXO2, PWWP3B, TMEM184B, CRLF1, IL32, FUT8, DES, KRT7, MAP3K5, ARL4C, PAX2, SAMD4A, RUNX1, COX18, KIF3C, IGFBP6, SATB1, MLPH, NKX3-2, FOXC1, FSTL3, NGFR, EFNA5, CRAT, UBTD1, STEAP1, CITED1, COPG2, CAMK2N2, GADD45B, MGST1, GIPC1, TSPAN4, SORD, NOTCH3, GSR, LOXL2, BCL7C, MC1R, PLA2G4A, TNFRSF6B, CUEDC1, MYC, GALNT14, NF2, VTI1A, ANKRD22, GBX1, VWDE, JAG1, ILDR1, TMEM200A, KLF4, S100A14, EML1, SYNM, EBPL, ARHGAP45, PLEKHO2, SYNE3, HOXB8, FAM162A, SCG2, FBLN1, PSD3, NTN1, TINCR, C19orf33
Column: 41467_2022_29309_MOESM12_ESM.xlsx-Figure_3g-Unnamed_1

Genes (504): NES, PARD3, HMMR, PRF1, TXLNG, EPHX1, HYCC1, ZNF185, ELFN2, PRAF2, MACROD1, ARHGEF10, CACHD1, FEM1B, NFIX, PIK3AP1, GNE, BAK1, NGFR, SERPINA5, NIT1, WDR12, PXMP4, NIPSNAP3A, AGPAT2, TGM2, MEX3C, ARFGAP3, PSMB10, PPP2R1B, RPL15, EIF4H, DAB2IP, UBASH3B, SGTB, PRR11, DBI, NF2, THAP11, SORD, EPB41L5, YAE1, CTDSPL, PPFIBP1, TNS3, ITGB5, ACTN1, TRIM47, PDLIM2, MRTFB, CYP4F22, RBM38, TANK, KLF4, ALDH4A1, ZSWIM7, CAAP1, C12orf57, ANLN, DUS1L, CHKA, VASP, PARP14, NDRG2, PLD1, H1-0, RPL24, RSL1D1, TMEM51, GLS, STK39, PRKCA, IQGAP3, RAB43, NFATC2, DUSP6, RRBP1, STEAP1, PDLIM5, RPL37A, RNF141, DCLK2, TGOLN2, PUM2, PSME1, FN3K, SLC4A7, CLYBL, TBC1D13, CCNB1, SCRN2, H1-4, ZC3H8, TMEM65, ZFYVE21, AMN1, CHST14, PSRC1, JUNB, IFT54, DDX46, LMAN2L, FHL1, NUMBL, GMIP, USP47, SUSD2, F5, PHLDB1, PDS5A, VSNL1, CCDC59, DKK1, SERINC1, HNRNPR, TLCD1, FZD6, PLEKHO2, PERP, NUB1, EVA1B, CIT, GM2A, TNIK, BCAM, MYL9, ERCC4, ARHGEF40, SAV1, ATG3, H2AC21, DENND5B, STAU1, MIF, LAMB1, SIK2, CNIH4, MAOB, IFIT1, RHOQ, SDHB, SRGAP1, PPP1R2, PDE5A, CYP2S1, IQGAP2, CHMP4C, ZWINT, TUBB2B, OAS3, BLVRB, L1CAM, CPT1A, SCD, MYOF, PDLIM3, STK10, HOXB9, TRIM44, MYO1C, HSPG2, RBMS2, NUCB2, ITM2C, C1orf226, ALCAM, ADD1, UAP1, WIPI1, TRIM28, NEBL, BBC3, STING1, TRDMT1, SOAT1, POLR3G, BCL2L2, HNF4A, AHNAK, ZSCAN21, NANS, AMMECR1, SRP19, NDFIP1, CRYBG3, ATL3, MRPL52, GPX8, SLC20A2, HOXB7, CEMIP2, AKR1C3, CLIC3, PARP12, AIFM2, POLR3H, LRRC42, NQO1, NT5C2, METTL18, GSR, SMC4, ONECUT3, SPAG1, PTGR1, SHCBP1, PPP1R14C, PPP2CA, LARS1, GABARAPL1, OSMR, KRTCAP3, MAT2A, GJC1, GLI2, FLNC, RAP2A, ANO1, C2CD4C, LAPTM4A, NHS, RPS3, ARL4C, BCAP31, NAV3, IFI35, CD44, RAB3B, HMGN1, DBNL, LIMD2, FER, MAGEB1, RFK, MLPH, LTA4H, STK4, NAT14, NIPSNAP1, ABCC2, CRAT, CDK5RAP3, SERPINB5, RBP1, TSTD2, AGGF1, DPYSL2, EHD2, GAPDH, CRIP2, MICAL1, ASB9, STXBP1, MYO5C, EMC3, CLASP1, CKAP2L, SEMA7A, CD82, CSPG4, TM4SF18, C18orf21, PHACTR2, OVCA2, SYNE3, SLC4A2, FAM199X, NCAPH2, MBOAT2, LASP1, TAF1C, AKR1A1, PABPC4, AP1M2, CCND3, TRIB1, CDCA3, PRNP, PARVA, PGM2, S100A16, SLC20A1, MAP2, ADD3, ECE1, SHC1, H1-2, ANXA6, LRRFIP1, KANK1, SLC2A1, LAMC2, USP3, LMO7, GCAT, RPL34, STIM1, NCAPH, CYB5B, ACAP3, HNRNPA1, DDX39A, ZDHHC6, SERPINB1, FOSL1, F3, WDR62, TOM1L2, ARHGAP5, RPL10, MTUS1, BPNT2, REEP6, UBXN2B, NFIA, HSPB8, IRS1, RBL2, ATP5PO, KRT16, SERPINE1, SUFU, MYL6, ROCK2, ACBD7, ERAP1, CHMP2B, KCTD9, FAM110C, PALM3, AKAP17A, DPYSL5, UBE2H, MICA, CDC42BPA, SLC25A20, CA13, PRMT2, RAB3A, GDPD1, RAB25, ODC1, COA5, RPS6KA3, ANKRD13A, ZYX, SLC39A14, FRAS1, KDM2B, DYM, ALDH2, CAP2, CTNND1, PCGF2, DCUN1D3, GPRC5A, PLAUR, ADAM19, SERPINH1, UQCC6, FAM107B, NCAPD2, KANK2, NME1, S100A14, BLM, MDM4, PRKAG2, CNN2, PXMP2, NSFL1C, ARHGEF17, RO60, LIN54, PAM, THADA, MRC2, SLC7A11, CHDH, CPNE2, ITGA2, CDK6, TGFB1I1, S100A10, CHCHD2, TBC1D2, CHORDC1, POGLUT3, LRRC8A, CEP97, CENPF, DIAPH3, BANF1, KIF4A, ARPP19, RBM23, CLIC4, INPP1, GRHL1, GTSE1, CDA, NIBAN1, CCDC82, TIAM1, HMGN5, U2AF1, SLC2A3, FHIP2A, NAP1L1, SH3BP4, RP2, CLDN7, NCAM2, CUTC, FHOD1, EML4, G6PD, MSX1, DNAJB14, CUL4B, URGCP, FLG2, CBR3, GART, STK17A, AAK1, RPS6, RCC2, ANXA3, RUNX1, CGNL1, SNX21, CDH3, LGALS1, ANP32B, THEM6, ARHGEF3, RPL10A, PALM, PROM1, KRT82, RBPMS, AASS, COL13A1, PLEKHA2, DLGAP5, CUEDC1, LLGL2, HIF1AN, KIF20A, IKBIP, PPME1, NCOR1, SORT1, SPTBN1, OPTN, SLC29A2, ACSL5, GSTT2, H3-7, SAMD4A, MYADM, UPP1, ATP5F1E, MARVELD3, PARP9, CRIM1, ALDH5A1, NCAPG, SLC6A6, CECR2, MYBL2, GDA, SNX16, S100A11, YLPM1, BLVRA, PLEC, NTSR1, CYP24A1, DOCK5, SDC1, FBXO2, NPEPL1, BCL2L12, PEA15, MAP1B, B4GALT5, PPP1R18, PEAK1, HDAC2, DTX3L, NDFIP2, TUBB2A, PGM2L1, UAP1L1, SLC1A5, SAMD9, MOSPD1, IFT25, TRAM2, SDHC, CLU, ANK3
Column: 41467_2022_29309_MOESM12_ESM.xlsx-Figure_3h-Unnamed_1

Genes (308): GPI, P4HB, RPL17, RBPJ, EIF3B, ARF1, SLC7A5, UBB, RACGAP1, DHFR, TSC22D1, USP13, SLC16A1, GNAS, WDR43, PPP1R15B, SEC31A, MFSD12, TPI1, XRCC5, KPNB1, PRDX1, GDF15, SLC29A1, ENO1, RPL19, SLC1A5, GNL3, RPL7A, SFSWAP, ZYX, PRPF8, ANXA2, PHKB, CLIC5, H3-5, UBR4, TMEM107, EIF3A, FTH1, DNAJA1, ABCA13, PCNA, HUWE1, RPS4X, CD151, RPL13A, GTPBP1, GCLC, CAPN2, PTBP1, AP3D1, CYCS, SLC3A2, U2AF2, SSRP1, KRT19, KRT18, PAPOLA, POLR2A, EZR, EMC2, RPSA, EFR3A, ALDOA, ARL6IP1, HNRNPK, PID1, RPL8, HMGA2, PFKP, RO60, SEC61A1, HSP90B1, PHLDA1, MTDH, HMGB3, TRIM28, RPL23A, DUSP6, MASTL, EIF4A3, TUBB, AP1S1, SRRM2, ITPRID2, NAF1, MAEL, CANX, EEF2, COQ10B, ACTG1, NME1-NME2, DCBLD2, PPIB, HSP90AB1, TCEAL9, MYC, EIF4G1, GLG1, CSNK1A1, CD58, XRCC6, LZTS2, MAN1A2, TUFM, WDR82, ACTB, WASL, SLC20A1, SUMF2, INTS1, UPF1, RNPS1, HERC2, RHOA, NDUFAF4, RPS11, SUN1, PKM, MIF, DNAJB1, NME1, POR, SLC20A2, PRRC2A, TUBA1B, SF3B1, GORASP2, BUB3, TMED10, JAG2, DSG2, NPTN, SLC38A2, SLCO5A1, CHD4, CBX3, RYR2, CLDN4, IPO5, TBC1D15, CCDC12, TKT, DIAPH1, CFL1, FLNA, NFE2L1, ARHGEF19, SORCS2, TSPAN14, ZC2HC1A, NR4A1, KRT8, LSR, KHSRP, RACK1, RPL18, ATP5F1B, PRDX6, ITGB4, YWHAG, PUM1, KNSTRN, UNC50, HFM1, SLC52A2, RPS3, RPL3, H4C14, LRRC59, RGMA, DYNC1H1, NLGN2, RPS16, COPA, NCAPD2, UBE2H, MBNL2, PIEZO1, RNF139, TAF1D, PLEC, STRIP1, FAT1, SLF2, PLXNB2, HSPA5, CYB5B, H1-0, LIMS1, PSAP, RAB18, WAPL, AAMDC, ATP1A1, RPS6, ACTN4, SRSF2, POLR2B, HSPE1, LDLR, RRM2, CIAO2A, RPL4, BRD1, CCNB1, PICALM, TOMM20, TRAPPC4, HSP90AA1, SLC25A3, UBC, NUCLEOLIN, LARP4, PPP1R9B, CDCP1, SCD, CALM2, VARS1, ZNF830, NET1, ATP1B3, BSG, RPL32, HMG20A, FTCDNL1, HSPA8, RPS5, MCM7, DKK1, TES, ANKRD30BL, PABPC1, CTNNA3, ELK1, GSK3B, PYCR1, USP53, RPS29, KIF1C, WDR74, GNB1, VDAC1, FASN, PTK7, EEF1A1, CDKN1A, AHCY, MFAP3, DDOST, CLTC, NOL11, RPL13, AREG, SLC37A3, NUP205, HNRNPM, SLC2A1, CCDC6, SF3B2, IFNGR2, PPTC7, PLK1, OPRM1, APLP2, LGALS3BP, TNFRSF1A, SKI, CAD, RPL15, TUBA1C, PRMT1, EDA, OGA, GAPDH, VAC14, PFN1, GNB2, CCT5, CHPF, SAFB, FSCN1, SRSF4, RPLP1, BAG6, GPATCH2, S100A6, FTL, EXOSC9, SPINT2, KPNA2, CEP97, RPS23, MTMR10, TRIP4, ZNF696, UBA1, PNRC1, HNRNPA2B1, HMGA1, LDHB, B4GALT5, AKAP12, OSBPL10, GRB2, PDE3A, H3C2
Column: 41467_2022_29309_MOESM12_ESM.xlsx-Figure_S10c-Unnamed_1

Paper: PMC8956581 (part 3 of 4)
